Paper: PMC10025971 (part 3 of 16)
Source: Rummagene, which extracts columns of genes from supplementary tables. Genes are given as human symbols even where the study used another organism, and not in the table's order.

Column: mmc13.xlsx-KIRC-id
Caption: Table S12. Changes of mRNA in the high CPI group across TCGA 33 cancer types, related to Figure 5
Genes (402): A1CF ABCC3 ADAMTS10 ADAMTS18 ADAMTS4 ADGRF1 ADH1C AEBP1 AFF3 AGMO AGR2 ALPK2 ANGPT2 ANGPTL3 ANGPTL4 ANK1 ANKRD36 ANKRD36B ANO2 ANO5 ANXA13 ANXA3 AP1M2 APOC3 AQP2 AQP4 AQP6 ARK2C ARX ASPG ASPNAT ATP6V0A4 ATP6V0D2 ATP6V1B1 ATP6V1G3 ATP8B3 ATRNL1 AVPR1B BDH1 BEX2 BICC1 BMP7 BMP8B BMPER BSND BSPRY BTBD19 C11orf21 C16orf89 C1QL4 C1orf116 C5orf46 CA10 CA9 CABP1 CACNA1C CACNA1E CACNA1F CACNA2D1 CALCA CBLC CBLN4 CCL18 CCL28 CCNO CD109 CD300E CDH2 CEP85L CES3 CES4A CFTR CHCHD10 CHIT1 CHL1 CHST9 CIB4 CKMT1A CKMT1B CKMT2 CLCNKA CLCNKB CLDN2 CLDN7 CLDN8 CNTN3 COL11A1 COL1A1 COL21A1 COL23A1 COL27A1 COL5A3 COL8A1 COXFA4L2 CP CPN2 CRTAC1 CSMD2 CUBN CWH43 CXCL2 CXCL5 CYB5R2 CYP11A1 CYP17A1 DAO DAPL1 DEFB1 DGKD DIO1 DIRAS1 DMBT1 DMRT2 DNAH1 DNAH11 DOC2A DUSP15 EEF1A2 EGR3 EHF ENPP3 EPB41L4B EPCAM EPHA7 EPN3 ESRP1 F11 FA2H FABP1 FABP7 FAM3B FAXC FBN3 FBXO2 FGF9 FKBP10 FMO2 FOSB FOXC2 FOXI1 FOXL1 FOXP2 FXYD2 FXYD4 FYB2 GABRB3 GABRD GABRE GABRR2 GALNT17 GCGR GDA GDF6 GGT6 GJC2 GLIS1 GLOD5 GLYATL2 GMPR GPNMB GPR143 GPR17 GPRC6A GRHL2 GRIK3 GRIN2A GRM5 HAGHL HEPACAM2 HGF HHATL HIGD1A HMCN1 HMGCS2 HOXB9 HRG HSF4 IGSF9B IL6 INHBA INPP5J INSYN2B IRX6 ITGA10 IYD KCNIP1 KCNJ1 KCNJ13 KCNJ3 KCNK15 KCNK2 KCNK3 KCNN1 KCNT2 KDF1 KIRREL1 KISS1R KLC3 KLF8 KLHDC8A KLK1 KLK15 KLK3 KLK4 KNG1 KRT7 LCN2 LGI4 LHX8 LIF LIPH LOX LRRK1 LRRN2 LYPD6B MACF1 MAL MAPK4 MARVELD2 MCCD1 MCHR1 MCOLN3 MGAM MGAT3 MISP MMP16 MMRN1 MPP3 MTCL1 MTTP MYH14 MYH7B MYO3A NBPF10 NBPF14 NEB NEK5 NFKBID NKAIN4 NLRP1 NMRK2 NOG NOTCH4 NPHS2 NPTX2 NR0B2 NTM NWD1 NXPH2 OGDHL OPCML OVOL1 OVOL2 P2RX7 P2RY1 PAH PAK6 PCDH10 PCDH17 PCDHGB2 PCDHGB3 PCOLCE2 PCP4 PCSK6 PGF PHYHD1 PIGR PIP PKD1L1 PLA2G4F PLEKHG2 PLEKHG4 PLEKHH2 PLPP4 PLPPR1 PLXNB3 PNCK PPARGC1A PPFIA4 PPP1R1A PREX2 PRICKLE4 PRR15 PRR15L PRRT2 PRSS22 PRSS8 PSAT1 PSG4 PTPRN PVALB RAB25 RADX RASSF2 RBM46 RBMS3 RFX8 RGS9 RHBG RHCG SAA2 SACK1B SACK1F SCEL SCG2 SCGN SCN8A SCN9A SCNN1A SCNN1D SDR42E1 SEC14L4 SEMA3A SERPINA4 SERPINA5 SFRP2 SFTPB SGIP1 SH3GL2 SLC12A3 SLC13A3 SLC17A3 SLC17A4 SLC22A7 SLC22A8 SLC26A7 SLC2A14 SLC2A3 SLC30A2 SLC34A1 SLC36A2 SLC38A3 SLC38A4 SLC4A1 SLC4A9 SLC51B SLC5A4 SLC6A20 SLC6A3 SLC9A2 SLC9A4 SLITRK5 SLPI SMAD9 SNAP25 SOX11 SPTBN2 SPTBN5 ST14 ST8SIA6 STAP1 STC1 STC2 STK32A STK33 STRIP2 SULT1C2 SVOPL SYNE3 TENM1 TEX15 TFCP2L1 TFPI THRSP TJP3 TLL1 TMC4 TMEM130 TMEM145 TMEM213 TMEM255A TMEM52B TMEM61 TMPRSS2 TMPRSS4 TNFAIP6 TNFRSF25 TOX3 TPD52L1 TRIM46 TRIM50 TRIM9 TSHZ2 TSPAN1 TSPAN8 TTLL7 TTR UCHL1 UGT2A3 UGT3A1 UMOD UPK1B VCAN VEGFA VIP VTCN1 VWA5B1 WFDC2 ZC3HAV1L ZNF354C ZNF366 ZNF385B

Column: mmc13.xlsx-KIRP-id
Caption: Table S12. Changes of mRNA in the high CPI group across TCGA 33 cancer types, related to Figure 5
Genes (1339): A1CF A4GNT ABAT ABCA13 ABCA4 ABCA9 ABCB5 ABCC2 ABCC3 ABCC6 ABCC9 ABHD6 ACAA1 ACAA2 ACADS ACAN ACAT1 ACE2 ACER2 ACMSD ACO2 ACOT1 ACOT11 ACOT2 ACOT4 ACOX2 ACP5 ACSF2 ACSL1 ACSM2A ACSM2B ACY1 ACY3 ADAM11 ADAM12 ADAM19 ADAM23 ADAM33 ADAMTS1 ADAMTS10 ADAMTS12 ADAMTS18 ADAMTS5 ADAMTS6 ADAMTS7 ADAMTS8 ADAMTSL3 ADGRA2 ADGRB1 ADGRB3 ADGRF1 ADGRF4 ADGRG2 ADGRG6 ADGRL3 ADH6 ADRA1D AEBP1 AFAP1L2 AGMAT AGR2 AGXT AGXT2 AIFM1 AJAP1 AKAP19 AKR1B10 AKR1C1 AKR1D1 AKR7A3 AKR7L ALDH1A1 ALDH1A2 ALDH1B1 ALDH1L1 ALDH2 ALDH3A1 ALDH4A1 ALDH6A1 ALDH8A1 ALDOB ALDOC ALKAL2 ALOX15B ALPI ALX1 AMDHD1 AMN ANGPTL3 ANGPTL7 ANK1 ANKRD2 ANKRD35 ANKRD36 ANKRD36B ANKRD44 ANKS4B ANLN ANO1 ANPEP ANXA8 ANXA8L1 ANXA9 AOX1 APCDD1 APLP1 APOC1 APOE AQP1 AQP7 ARFGEF3 ARHGAP23 ARHGAP27 ARHGAP33 ARHGEF25 ARHGEF4 ARK2C ARL14 ARL4C ARSF ASIP ASPA ASPDH ASPM ASS1 ASTN1 ATAD5 ATG9B ATP10A ATP1B1 ATP2B2 ATP5F1A ATP5F1B ATP5MC1 ATP5MC3 ATP5MK ATP6V0D2 ATP6V1B1 ATP8A2 ATP8B2 ATP8B3 AZGP1 B3GALT5 B3GAT1 B4GALNT1 B4GALNT2 B4GALNT3 B4GALNT4 BACH2 BARD1 BBOX1 BCAT2 BCHE BCL2L15 BDH1 BDKRB1 BDKRB2 BFSP1 BGN BHMT BHMT2 BICD1 BLM BMP3 BMP6 BMPR1B BOC BPHL BRCA2 BRINP2 BRIP1 BRWD3 BTAF1 BTBD8 C18orf54 C1QL1 C1QTNF3 C20orf204 C2CD4C C8orf34 CA2 CABCOCO1 CABP1 CACNA1C CACNB1 CACNG6 CADM3 CALCR CAMK1D CAPN13 CAPN3 CARD11 CASTOR2 CATSPER1 CATSPERT CBLN2 CCDC144A CCDC184 CCDC39 CCL15 CCL18 CCL21 CCL3L1 CCN5 CCNA1 CCNT1 CD109 CD1A CD5L CDC42EP5 CDC50B CDCA7 CDCA7L CDCP1 CDH1 CDH11 CDH22 CDH3 CDH4 CDHR5 CDKL5 CDKN2A CDON CDSN CEACAM19 CEACAM6 CECR2 CELF5 CELSR2 CEMIP CENPE CENPF CENPI CEP85L CERCAM CES1 CETP CFAP300 CFAP45 CFAP54 CFAP73 CFD CFH CGREF1 CHCHD10 CHDH CHGB CHIT1 CHRDL1 CHRNA1 CHST13 CHST9 CISH CIT CKAP2L CKB CKMT1A CKMT1B CKMT2 CLCNKA CLCNKB CLDN10 CLDN11 CLDN16 CLDN19 CLDN9 CLGN CLIC6 CLIP3 CLMP CLRN3 CLTRN CLYBL CMBL CNDP1 CNR1 CNTN1 CNTN3 CNTNAP3 COL10A1 COL11A1 COL13A1 COL14A1 COL16A1 COL17A1 COL1A1 COL1A2 COL21A1 COL3A1 COL4A5 COL5A1 COL5A2 COL6A2 COL6A3 COL7A1 COL8A1 COL9A2 COL9A3 COLEC10 COMP COQ9 COX4I1 COX5A COX6A1 COX6A2 COX7A2 COX7B COXFA4 CP CPE CPED1 CPN2 CPNE4 CPT1C CPXM1 CPZ CRB2 CRIP3 CRLF1 CRYAB CRYBG3 CRYM CSDC2 CSGALNACT1 CSMD2 CST1 CST2 CST4 CST6 CTHRC1 CTSD CTSG CTSH CTXN3 CUBN CWH43 CXADR CXCL13 CYB5A CYC1 CYP11A1 CYP17A1 CYP27C1 CYP4A11 CYP4F12 CYSLTR2 DAO DAPL1 DCBLD2 DCHS1 DCHS2 DCSTAMP DCXR DDC DDR2 DECR1 DECR2 DENND1B DENND2A DEPDC1 DERL3 DHDH DIO1 DIO2 DIRAS1 DIRAS3 DLEC1 DLGAP5 DLL1 DLL3 DMD DMGDH DNAH11 DNAH5 DNAJC12 DNAJC5B DNASE1L3 DNASE2B DNM3 DOCK5 DPEP1 DPY19L3 DPYS DPYSL3 DPYSL5 DRC1 DSC3 DUSP15 DUSP6 E2F7 EBF4 ECHDC3 ECHS1 ECI2 EDAR EDIL3 EFCAB13 EFEMP1 EFNA5 EFNB2 EFNB3 EFS EGR3 EHF EHHADH EIF1AY ELAPOR1 ELAPOR2 ELFN1 ELK3 ELMOD1 ELOVL2 ELOVL4 EML1 EMX1 EN1 EN2 ENC1 ENDOG ENPEP ENPP1 ENPP6 ENPP7 ENTPD3 EPHA10 EPHA3 EPHA6 EPHB2 EPHX2 EPHX3 ERBB4 EREG ERICH3 ERICH4 ERN1 ERRFI1 ESPN ETFDH ETNPPL ETV1 ETV4 EVPLL EYA1 EYA2 F11 F12 F3 F7 FABP3 FADS6 FAHD1 FAM131C FAM171A2 FAM171B FAM20A FAM81B FAP FAT2 FBLN1 FBP1 FBXO41 FCAMR FCGBP FCGR2B FCHO1 FCN3 FGA FGF2 FGFBP1 FGFR1 FHAD1 FIBCD1 FKBP10 FLNA FLRT2 FMN1 FMN2 FMO1 FMO2 FNDC1 FNDC11 FOXA2 FOXA3 FOXC2 FOXD1 FOXE1 FOXF2 FOXJ1 FOXL1 FOXM1 FTCD FTL FUT1 FUT3 FUT6 FUT9 FXYD1 FXYD2 FZD10 FZD7 G6PC1 GABBR1 GABRD GABRE GABRP GALNT13 GALNT16 GAS2L3 GATM GBA3 GCAT GCSH GDA GDF7 GGH GGT6 GIPC2 GIPR GJA1 GJB3 GJB4 GJB5 GJC1 GLCCI1 GLDC GLI2 GLOD5 GLRX GLT8D2 GLTPD2 GLYAT GLYATL1 GNB3 GNG4 GOLGA7B GOLGA8A GOT1 GOT2 GPD1 GPNMB GPR143 GPR161 GPR17 GPR173 GPR63 GPR87 GPRC5B GPRIN2 GPT GRAMD2A GREB1L GREM1 GRHL2 GRHL3 GRIA4 GRID1 GRIK2 GRIK5 GSTA1 GSTA2 GTSE1 GUCY1A2 HAGHL HAO2 HAP1 HAPLN1 HAPLN3 HAS3 HAVCR2 HCAR1 HECW1 HGD HHLA2 HIBCH HIF3A HIPK3 HIVEP3 HJURP HMCN1 HMGA2 HMGCL HMGCLL1 HMGCS2 HMOX1 HNF4A HOGA1 HOPX HOXA11 HOXA2 HOXB3 HOXB5 HOXB6 HOXC13 HPD HPN HR HRK HS3ST2 HS3ST4 HSPA12A HSPG2 HTR1D HTRA4 HYAL1 ID1 IDH2 IFI27 IFI30 IGFBP1 IGFBP2 IGFBP3 IGSF1 IGSF5 IGSF9B IHH IL17RB IL1RAP IL32 IL6ST INHBA INHBE IPMK IQGAP2 IQGAP3 IRS1 IRX1 ITGA1 ITGA10 ITGA2 ITGA2B ITGA8 ITGA9 ITGAD ITGB3 ITGB6 ITGBL1 ITIH5 ITLN1 ITM2A ITPRIPL1 IYD JAG1 JAM3 KAZALD1 KCNA5 KCNC3 KCNC4 KCND1 KCND3 KCNG1 KCNH3 KCNH8 KCNIP3 KCNJ12 KCNJ5 KCNK10 KCNK15 KCNK2 KCNMB2 KCNMB4 KCNQ3 KCNT2 KCTD17 KHK KIAA0319 KIF14 KIF15 KIF18A KIF18B KIF20A KIF23 KIF27 KIF4A KIF7 KIRREL1 KIRREL3 KLF15 KLF5 KLF7 KLHL11 KLHL14 KLHL4 KLK10 KLK11 KLK6 KNL1 KRT15 KRT16 KRT17 KRT23 KRTCAP3 L1CAM LACTB2 LAMA3 LAMA4 LAMC2 LAMP5 LCOR LDHD LDLR LEF1 LEFTY1 LGALS2 LHCGR LHX1 LILRA4 LILRB5 LIME1 LIPG LIPH LNPEP LOC728392 LONRF2 LOXL2 LOXL4 LPL LRAT LRATD1 LRCH2 LRP2 LRP4 LRRC19 LRRC31 LRRC4 LRRC4B LRRC4C LRRC75A LRRIQ1 LRRK1 LRRN4 LTBP2 LTBP3 LTBP4 LTF LURAP1L LYPD6 LYZ MAB21L4 MACF1 MACROD1 MAG MAGED4 MAGED4B MAGEL2 MAP3K1 MAP3K15 MAPK12 MAPT MARCO MARVELD1 MATN3 MBNL3 MCCD1 MCRIP2 MDFI MDH1 MEDAG MEGF11 METTL24 MFAP2 MFGE8 MFHAS1 MGAM MGAT3 MGAT5 MGAT5B MGST1 MICAL2 MINAR1 MINDY2 MIOX MKI67 MLYCD MME MMP16 MMP9 MMRN1 MOGAT3 MOXD1 MPC1 MPP3 MRC2 MREG MRGPRE MRO MSRA MSRB3 MST1R MT1G MTARC2 MTCL2 MUC1 MUC16 MUC5B MYBL2 MYEOV MYH8 MYL3 MYO3A MYO7B MYO9A MYRIP N4BP2 NALCN NALF1 NAT2 NAT8 NCAM1 NCAPH NCMAP NDNF NDUFA9 NDUFB2 NDUFB9 NEB NECAB2 NEFM NEK10 NEK5 NFATC2 NFATC4 NHERF1 NHSL2 NID2 NIPAL1 NKAIN3 NLGN4X NLRP6 NMNAT2 NNAT NOS1AP NOTCH3 NOX4 NPBWR1 NPC1L1 NPL NPNT NPR3 NPTX2 NPY1R NPY5R NQO1 NQO2 NR6A1 NRCAM NRTN NTM NTNG1 NTRK1 NUDT6 NUF2 NUPR1 NWD1 NYNRIN OCIAD2 ODAD1 OGDHL OIT3 OLFM1 OLFML2A OLFML2B OLIG1 ONECUT2 OSR2 OTOA OXCT1 PABPC1L PABPC4L PADI1 PAEP PAH PAIP2B PAK3 PALM3 PANK1 PBLD PCBP3 PCCA PCCB PCDH10 PCDH17 PCDH20 PCDH7 PCDHA2 PCDHA3 PCDHAC2 PCDHB11 PCDHGA10 PCDHGA11 PCDHGA12 PCDHGA5 PCDHGA9 PCDHGB3 PCDHGC4 PCDHGC5 PCK1 PCK2 PCNX2 PCP4 PCSK6 PCYT2 PDE10A PDE1A PDE1C PDE3A PDE4C PDE6G PDF PDGFRA PDGFRB PDGFRL PDHA1 PDZD2 PDZD4 PDZK1 PEBP4 PFKFB3 PGAP1 PHACTR3 PHLDA1 PHYH PI15 PIANP PIEZO2 PIGR PIP5KL1 PIPOX PIWIL4 PKD2L1 PKLR PKNOX2 PKP1 PKP3 PLA2G12B PLA2G2D PLAAT2 PLAAT5 PLAG1 PLAT PLCL1 PLCXD3 PLD5 PLEKHG2 PLEKHG4 PLEKHG4B PLEKHN1 PLEKHS1 PLG PLGRKT PLIN2 PLIN4 PLIN5 PLK1 PLPPR5 PLXNB3 PMAIP1 PNMA6A PODN PODNL1 POMK PPFIA4 PPIF PPM1L PPP1R14C PPP1R14D PPP1R1A PRAP1 PRELP PREX2 PRIMA1 PRKAR2B PROC PRODH2 PROM2 PROX1 PRR11 PRRT2 PRRX1 PRRX2 PRSS22 PRSS50 PRSS53 PTCH1 PTGER2 PTGFR PTGIS PTGS2 PTH1R PTHLH PTK7 PTN PTPN14 PTPRH PTPRU PURG PVALB PXMP2 PYGO1 QPRT RAB17 RAB27B RAD54L2 RADIL RAPGEF6 RARG RASA2 RASD1 RASL11B RBFOX1 RBM11 RBMS3 RBP5 RBPMS2 RCAN3 REC8 REEP2 REG1A REL RENBP REST RGN RGPD5 RGS17 RGS4 RGS9 RHOJ RHOV RIDA RIF1 RIMS4 RIPPLY1 RIPPLY3 RNF150 RNF152 RNF186 RNF24 ROBO1 ROCK2 ROR1 ROR2 RP1 RPS4Y1 RSPH9 RUMY2 RUMY4 RUNDC3A RUNX1 RYR2 RYR3 S1PR3 SACK1A SACK1B SACK1E SACK1F SACK1G SALL4 SAMD11 SCARA3 SCARA5 SCG2 SCG5 SCGB1D2 SCN3A SCN5A SCN8A SCN9A SDHA SDHB SDS SEMA3A SEMA3C SEMA3F SEMA5B SEMA7A SERINC5 SERPINA6 SERPINF1 SERPING1 SFN SFRP1 SFRP2 SGIP1 SH2D6 SH3GL2 SHANK1 SHBG SHC4 SHISA2 SIGLEC8 SIPA1L2 SIRT4 SIX1 SIX4 SKIL SLC12A1 SLC13A1 SLC13A2 SLC13A3 SLC13A4 SLC15A1 SLC16A5 SLC16A9 SLC17A1 SLC17A3 SLC17A8 SLC17A9 SLC18A2 SLC1A6 SLC22A11 SLC22A12 SLC22A13 SLC22A2 SLC22A6 SLC22A7 SLC22A8 SLC23A3 SLC24A3 SLC25A34 SLC25A4 SLC26A9 SLC28A1 SLC29A4 SLC2A2 SLC2A9 SLC30A2 SLC30A3 SLC34A1 SLC35F3 SLC37A1 SLC38A3 SLC38A4 SLC39A5 SLC44A5 SLC45A1 SLC47A1 SLC47A2 SLC4A4 SLC51B SLC52A3 SLC5A10 SLC5A12 SLC5A8 SLC6A13 SLC6A15 SLC6A18 SLC6A19 SLC6A20 SLC7A2 SLC7A9 SLPI SLX4IP SMAD9 SMIM24 SMOC1 SMTNL2 SNED1 SORCS2 SORD SOX11 SOX5 SOX8 SP6 SPATA13 SPEG SPMIP5 SPMIP6 SPOCK2 SPRY4 SPTSSB SQLE SRGAP2 SRL SRPX SRPX2 SST ST6GAL2 ST6GALNAC2 ST8SIA5 STAC2 STC1 STMN2 STMN3 STOX2 STRIP2 STYK1 SUCLG1 SULF1 SULT1A1 SULT1A2 SULT1C2 SUSD4 SV2A SVEP1 SYCE3 SYCP2 SYN1 SYNJ2 SYT12 SYT16 SYT3 SYT5 TACSTD2 TAFA5 TAOK1 TBX15 TBX18 TBX19 TCIM TCN2 TEX11 TEX15 TFAP2A TFAP2C TFEC TFF3 TFR2 TG TGFB2 TGM1 TGM2 TGM3 THSD1 THSD4 TICRR TINAG TLE6 TLL2 TM4SF1 TM4SF4 TM6SF2 TMED6 TMEM108 TMEM130 TMEM150B TMEM151A TMEM169 TMEM171 TMEM174 TMEM176B TMEM45A TMEM59L TMEM82 TMEM92 TMPRSS3 TMPRSS4 TNC TNFRSF11B TNFRSF18 TNFRSF6B TNN TNNI3 TNNT1 TOP2A TPD52L1 TRAM2 TREH TRIM17 TRIM29 TRIM46 TRIM50 TRIM63 TRNP1 TROAP TRPC6 TRPM1 TRPM8 TSHZ2 TSHZ3 TSLP TSPAN11 TSPAN13 TSPAN5 TTBK1 TTK TWIST1 TXLNG UBASH3B UBE2C UGT1A6 UGT1A9 UHMK1 UHRF1 UNC13A UNC5A UNC5C UNC93A UPB1 UPP2 UQCRC1 UQCRC2 UQCRFS1 UQCRQ USH1C USP2 USP44 UTRN UTS2R VAT1L VCAN VIL1 VSIG1 VSTM2A VSTM4 VWA5B2 VWDE WDR38 WDR72 WNK2 WNK3 WNK4 WNT10A WNT2 WNT7A WNT7B XKR4 XKR5 XKR6 XKR7 XRCC2 XYLB ZBED2 ZC3HAV1L ZDHHC20 ZFHX4 ZFPM2 ZGRF1 ZKSCAN8 ZMYND12 ZNF114 ZNF121 ZNF354C ZNF488 ZNF541 ZNF678 ZNF699 ZNF829 ZNHIT2 ZPLD1 ZSCAN23

Column: mmc13.xlsx-LAML-id
Caption: Table S12. Changes of mRNA in the high CPI group across TCGA 33 cancer types, related to Figure 5
Genes (1619): A2M A4GALT AASS ABCA13 ABCA5 ABCA8 ABCB1 ABCB11 ABCB6 ABCC3 ABCD2 ABCG1 ABCG2 ABI3BP ABLIM1 ABO ACBD7 ACHE ACKR1 ACP3 ACR ACSBG1 ACSL6 ADAM21 ADAM22 ADAMTS1 ADAMTS10 ADAMTS14 ADAMTS15 ADAMTS17 ADAMTS3 ADAMTS9 ADAP2 ADARB2 ADCY10 ADCY2 ADCY6 ADD2 ADGRB2 ADGRG1 ADGRL1 ADGRL3 ADM2 ADRA2A ADRB1 AEBP1 AFAP1L1 AFAP1L2 AFF2 AGAP1 AGTR1 AHSP AIF1L AIFM3 AIG1 AK1 AK7 AK8 AKAP12 AKAP19 AKAP6 AKR1C1 AKR1C3 ALAS2 ALDH1A1 ALDH1A3 ALPL AMHR2 AMIGO1 AMOTL1 AMOTL2 AMPD1 ANGPTL4 ANK1 ANK2 ANO7 ANO9 ANTXR1 ANXA3 AP1S3 APBA1 APBA2 APBB2 APLNR APOB APOC1 APOC2 APOE APOL4 APP AQP1 AQP10 AQP3 AREG ARG1 ARHGAP21 ARHGAP32 ARHGAP42 ARHGAP5 ARHGAP6 ARHGAP8 ARHGEF10 ARHGEF10L ARHGEF12 ARHGEF17 ARHGEF28 ARHGEF37 ARK2C ARL10 ARL4C ARMCX2 ARNT2 ART4 ARTN ARVCF ASAP3 ASB9 ASIC4 ATP1B1 ATP1B2 ATP6V1G2 ATP7A ATP7B ATP8B2 ATP9A AUTS2 AVPR1A AXIN2 AZU1 B3GAT1 B3GNT3 B4GALNT4 BACE2 BCAM BCAR1 BCL11B BCL2L1 BCL6B BEND4 BEND7 BEST3 BEX2 BEX3 BGN BHLHE22 BICDL1 BIN1 BLK BMP2K BMP4 BMP5 BMPR1B BMPR2 BMX BNC2 BOK BRSK1 BTNL8 BTNL9 C1QB C1QTNF1 C1R C1S C1orf116 C1orf21 C1orf226 C20orf203 C4A C7 CA1 CA13 CA2 CA3 CA8 CABLES1 CACNA1C CACNA1H CACNA1I CACNA2D3 CACNA2D4 CADPS2 CALCRL CALD1 CALHM5 CALN1 CAMK4 CAMKV CAPN14 CAPRIN2 CAPS2 CARD11 CARMIL1 CARMIL2 CARNS1 CASKIN2 CATSPERB CAV2 CAVIN1 CAVIN2 CBLN2 CBX2 CCDC102A CCDC141 CCDC8 CCDC80 CCL14 CCL23 CCL4 CCL4L2 CCN2 CCN5 CCNA1 CCNJL CCR4 CD109 CD177 CD180 CD1D CD2 CD200 CD22 CD226 CD24 CD247 CD248 CD274 CD28 CD300C CD300LB CD34 CD3D CD3E CD3G CD40LG CD5 CD59 CD5L CD6 CD7 CD80 CD8A CD8B CDC14B CDC42BPA CDC42BPG CDC50B CDCP1 CDH1 CDH11 CDH2 CDH4 CDH5 CDH6 CDHR3 CDKL5 CDKN1C CEACAM1 CEACAM8 CEMIP2 CEP112 CEP126 CES1 CES3 CFAP161 CFAP92 CFD CFH CFI CGN CGNL1 CH25H CHAC1 CHI3L1 CHI3L2 CHL1 CHRDL1 CHRM3 CHRNA3 CHST1 CHST3 CHSY3 CIMAP1B CITED4 CKB CLCN2 CLCN4 CLDN5 CLDN9 CLEC11A CLEC14A CLEC2B CLEC9A CLIC2 CLIC5 CLMB CMBL CMKLR1 CMTM5 CNKSR3 CNN3 CNRIP1 CNTNAP2 CNTNAP3 COBLL1 COL12A1 COL14A1 COL15A1 COL16A1 COL18A1 COL19A1 COL1A1 COL1A2 COL2A1 COL3A1 COL4A6 COL5A1 COL5A2 COL5A3 COL6A1 COL6A2 COL6A3 COL6A5 COL6A6 COL9A2 CORO2B COX6B2 CPA3 CPM CPS1 CPZ CR1L CR2 CRACD CRB1 CREB3L3 CRHBP CRIP1 CRISP3 CRYGD CRYM CSF1 CSF2RB CSTA CTAGE9 CTDSPL CTSE CTTN CTTNBP2 CUBN CXADR CXCL1 CXCL12 CXCL3 CXCL5 CXCR3 CYP2J2 CYP2S1 CYP4F12 CYP4F22 CYP4F3 CYP7B1 CYTL1 CYYR1 DAB2 DAB2IP DAPK1 DBNDD1 DCANP1 DCHS1 DCLK2 DCN DDIT4L DDR2 DHRS13 DHRS9 DIP2C DKK2 DLC1 DLG3 DLGAP2 DLK1 DLL1 DMPK DMTN DMWD DNAAF3 DNAH3 DNAJC5B DNAJC6 DNM3 DNMT3B DOCK1 DOCK3 DOCK9 DOK4 DOK6 DPEP1 DPF3 DPP4 DPPA4 DSEL DSG2 DSP DST DTHD1 DTNA DTX1 DTX3 DYNC2H1 DYRK3 EBF3 EBF4 ECE1 EDIL3 EFCC1 EFHC2 EFNA1 EFNB1 EFNB3 EGF EGFL7 EGLN3 EHD2 ELAPOR1 ELAPOR2 ELFN2 ELN ELOVL7 EMCN EMID1 EMILIN1 EMP2 ENO2 ENPEP ENPP3 ENPP5 EOMES EPAS1 EPB41L1 EPB41L5 EPCAM EPHA2 EPHA4 EPHX2 EPOR EPPK1 EPSTI1 ERG ERRFI1 ESAM ESM1 ESPN ESR1 ESR2 ESYT3 ETNK2 ETS1 EVA1C EVL EVPL EXOC3L2 EXOC6B EXPH5 EYA1 F2R F2RL1 F2RL3 FA2H FAAH2 FAM167A FAM169A FAM171A1 FAM171A2 FAM171B FAM178B FAM20C FAM241A FAM43A FARP1 FASLG FAT1 FAT3 FAT4 FAXDC2 FBLIM1 FBLN1 FBLN7 FBN1 FBP1 FBXO39 FCER1A FCGBP FCGR1A FCRL1 FCRL3 FCRL6 FERMT2 FGD5 FGF13 FGF14 FGF17 FGFBP2 FGFR2 FGFR3 FHDC1 FHIP1A FHL2 FKBP10 FLACC1 FLNC FLRT2 FLT1 FLT4 FMNL3 FMO2 FMO3 FMOD FN3K FNBP1L FNDC1 FNDC9 FOXA3 FPR3 FRAS1 FREM1 FRMD6 FRZB FSD1 FST FUT1 FUT6 FZD4 FZD6 GABRE GAD1 GALNT15 GALNT18 GALNT5 GAS2L1 GASK1A GATA1 GATA2 GATA3 GBP1 GCLM GCNT4 GCOM1 GCSAML GDF10 GDF15 GDPD5 GFI1B GFRA1 GGT5 GHR GIPC2 GJA1 GJA4 GJB2 GJB6 GJC2 GLI2 GLI3 GLOD5 GMPR GNA11 GNAZ GNB3 GNG11 GNG12 GNLY GOLGA7B GOLGA8A GOLGA8B GP5 GP9 GPC5 GPC6 GPLD1 GPR146 GPR161 GPR171 GPR173 GPR174 GPR52 GPR63 GPR87 GPRC5C GPX3 GRAMD1B GRAMD1C GRAP2 GREB1 GRHL1 GRID2IP GRIK3 GRIK5 GSG1 GSTA4 GSTM3 GUCY1A1 GUCY1B1 GULP1 GXYLT2 GYPC GYPE GZMA GZMB GZMH GZMK GZMM H1-0 HAL HAS2 HBA1 HBA2 HBB HBD HBE1 HBG1 HBG2 HBQ1 HCN2 HDC HDGFL3 HEG1 HEMGN HEPACAM2 HEPH HES1 HES5 HEY2 HHIP HID1 HIP1R HIVEP2 HLA-DQB1 HLF HMBS HMCN1 HMGA2 HOMER3 HOOK1 HOPX HPGD HPGDS HR HRNR HSD17B14 HSF5 HSPA4L HSPG2 HTR7 HTRA3 HYKK ICAM4 ICAM5 ICOS ID3 ID4 IFI27 IFI44L IFIT1B IFITM1 IGDCC4 IGF1 IGF1R IGFBP3 IGFBP4 IGFBP5 IGSF10 IGSF3 IGSF9B IKZF2 IKZF3 IL13RA1 IL17RC IL17RE IL18R1 IL18RAP IL1R1 IL21R IL22RA2 IL24 IL2RB IL31RA IL32 IL33R IL40 IL7 IL7R IMPG2 INAVA INPP4B INPP5J INSYN2A INTU IQSEC3 IRF6 IRF8 IRS1 ISLR ITGA2 ITGA2B ITGA3 ITGA7 ITGA8 ITGA9 ITGAD ITGB3 ITGBL1 ITIH5 ITK ITLN1 ITM2A ITPR3 JAG2 JAKMIP1 JAKMIP2 JAM2 JAM3 JCAD JMY JSRP1 KALRN KANK2 KAZALD1 KBTBD12 KCNA2 KCNA6 KCNE1 KCNH2 KCNH8 KCNJ10 KCNJ12 KCNJ15 KCNK1 KCNK16 KCNK17 KCNT2 KDR KEL KHDRBS2 KIAA1217 KIAA1671 KIF13A KIF17 KIF19 KIF26A KIF5A KIF7 KIFC3 KIR2DL3 KIRREL1 KL KLF1 KLF12 KLF8 KLHDC8A KLHDC8B KLHL23 KLRB1 KLRC2 KLRC3 KLRC4 KLRD1 KLRF1 KLRK1 KREMEN1 KRT1 KRT13 KRT18 KRT72 KRT73 KRT8 KY LAG3 LAMA4 LAMB2 LAMC1 LAMP3 LANCL3 LAPTM4B LAX1 LAYN LBP LCA5 LCK LCN2 LCT LDLRAD3 LDLRAD4 LDOC1 LEF1 LEPR LGALS2 LGALSL LGMN LGR4 LGR6 LHFPL2 LHFPL6 LHX6 LIF LIFR LILRA2 LILRB4 LIMCH1 LIMS2 LIN7A LINGO2 LIPH LMTK1 LONRF2 LOX LOXL1 LOXL4 LRATD2 LRBA LRFN2 LRIG3 LRMDA LRP12 LRP6 LRRC2 LRRC32 LRRC7 LRRN1 LRRN2 LSR LTB LTBP1 LTBP2 LTF LURAP1 LURAP1L LY6G6F LY86 LYVE1 LYZ MAB21L1 MAB21L2 MACC1 MAF MAGED1 MAGEE1 MAGI1 MAL MALL MAML2 MAMLD1 MAOA MAOB MAP1A MAP7D2 MAP9 MAST1 MAST4 MBOAT2 MCAM MCF2L MCF2L2 MDFI ME1 MECOM MED12L MEIS2 MET MEX3A MEX3B MFAP2 MFAP3L MFSD2B MGAT3 MID2 MILR1 MINPP1 MLLT3 MME MMP16 MMP23B MMP28 MMP7 MMP9 MMRN1 MPDZ MPEG1 MPIG6B MPL MRC1 MRC2 MRPL33 MRTFB MS4A14 MS4A2 MS4A4A MS4A6A MS4A7 MSI2 MSLN MTCL1 MTMR11 MTMR8 MUC20 MUC4 MXRA5 MYBL1 MYBPH MYCN MYCT1 MYEF2 MYH10 MYL4 MYL9 MYLK MYLK2 MYO10 MYO1B MYO1D MYO5B MYO5C MYO7B MYT1 N4BP3 NALF2 NAP1L2 NAP1L3 NAV1 NBEA NBL1 NCF1 NCKAP1 NCR1 NCS1 NDFIP2 NECAB1 NECTIN1 NECTIN3 NECTIN4 NEDD4 NEDD4L NEK5 NELL2 NEO1 NETO1 NETO2 NEXMIF NFASC NFATC2 NFATC4 NFIA NFIB NGFR NIBAN2 NID2 NKAIN2 NLGN1 NLGN4X NLRC3 NLRP2 NLRP3 NLRP7 NMT2 NMU NNMT NOS1AP NOTCH3 NPDC1 NPR2 NR5A1 NR6A1 NRXN3 NSUN7 NT5C1B NTRK1 NTRK2 NTRK3 NUDT10 NUDT11 NUDT7 NYAP1 NYNRIN OBSCN OBSL1 ODAD2 OLFM1 OLFM4 OLFML2B OPTN OR1L8 OR2A1 OR2A4 OR2A7 OR2G3 OR2L13 OR2W3 OR52H1 OR52N4 OSBP2 OSBPL6 OSMR OTUD7B P2RY1 P2RY10 P2RY12 P2RY14 P3H3 PABPC4L PACSIN1 PALD1 PALM PANX2 PAPPA PAQR9 PARD3 PARM1 PARVA PATJ PAWR PBX1 PC PCBP3 PCDH1 PCDH18 PCDHB2 PCGF2 PCP4L1 PCYT1B PDE1A PDE3A PDE5A PDE9A PDGFA PDGFRA PDGFRB PDZD4 PDZD8 PDZK1IP1 PEAR1 PEG10 PEG3 PENK PF4 PFKM PGAP4 PGBD5 PHACTR3 PHKA1 PHLDB1 PHLDB2 PHOSPHO1 PIEZO2 PIK3R3 PIP5K1B PIR PIRT PIWIL4 PKD1L3 PKDCC PKHD1L1 PKIA PKIB PKLR PLA2R1 PLAAT5 PLAG1 PLB1 PLCB4 PLCH1 PLCH2 PLEK2 PLEKHA4 PLEKHA8 PLEKHG1 PLEKHG3 PLEKHG5 PLEKHH2 PLEKHS1 PLOD2 PLPP3 PLPP4 PLPPR3 PLS1 PLS3 PLSCR4 PLVAP PLXNA2 PLXNA4 PLXNC1 PMEPA1 PMP22 PNMT PODN POF1B POGLUT2 PPBP PPM1H PPP1R13B PPP1R14A PPP1R16B PPP1R27 PPP1R9A PPP2R2B PRDX2 PRELP PREX2 PRF1 PRG2 PRKCH PRKCQ PRKD1 PRKG1 PRKG2 PRLR PRODH PROK2 PROS1 PRR5 PRR5L PRRG1 PRRG4 PRRT1 PRRT2 PRRT3 PRSS1 PRSS23 PRSS3 PRTFDC1 PRTG PSD2 PTCH1 PTGDR PTGDR2 PTGDS PTGER3 PTPN13 PTPRD PTPRG PTPRK PTPRM PTPRS PXDC1 PXDN PYHIN1 PZP RAB19 RAB30 RAB38 RAB39B RAB3IL1 RAB6B RADX RAG1 RAI14 RAMP1 RAMP3 RANBP17 RAP1GAP RAPGEF5 RASGRF2 RASGRP1 RASIP1 RASSF6 RBFOX2 RBKS RBM11 RBM20 RBPMS2 RELN RETREG1 RFESD RFLNA RGS16 RGS6 RGS9BP RHAG RHBDF1 RHCE RHD RHOH RIMBP2 RIPOR3 RNASE2 RNASE3 RNASE6 RNF150 RNF152 RNF157 RNF175 RNF182 ROBO4 ROR2 RORA RORB RORC RRAS2 RTL8B RTL8C RTL9 RTN1 RTN4RL1 RUNDC3A RUNX3 RXFP2 RYR3 S100A12 S100A8 S100A9 S1PR1 S1PR5 SACK1A SACK1F SALL2 SALL4 SAMD12 SAMD14 SAMD3 SASH1 SBK1 SCAND3 SCARA3 SCD SCML4 SCN2A SCN3A SCN8A SCN9A SCRN1 SCUBE1 SDC1 SDK1 SDK2 SDR42E1 SEC14L2 SEC14L3 SEC14L4 SEC14L5 SELENBP1 SELENOP SELP SEMA3C SEMA5A SEMA6C SEMA6D SEMA7A SERINC5 SERPINB10 SERPINB2 SERPINE2 SERPING1 SERPINI2 SESN3 SETBP1 SFRP4 SFRP5 SGCD SGMS2 SGPP1 SGSM1 SH2D1B SH2D2A SH2D3A SH3BGRL2 SH3BP4 SH3BP5 SH3PXD2A SHANK2 SHANK3 SHD SHISA7 SHROOM4 SIDT1 SIGLEC7 SIGLEC8 SIRPB2 SIRPG SIT1 SIX5 SKAP1 SKIDA1 SLA2 SLAMF8 SLC10A4 SLC10A5 SLC14A1 SLC16A10 SLC16A14 SLC16A2 SLC16A6 SLC16A7 SLC16A9 SLC18A2 SLC18B1 SLC22A17 SLC22A23 SLC22A3 SLC24A3 SLC25A21 SLC25A27 SLC25A53 SLC29A2 SLC2A1 SLC2A10 SLC2A4 SLC30A10 SLC30A4 SLC35F3 SLC40A1 SLC41A1 SLC44A2 SLC44A3 SLC44A4 SLC4A1 SLC4A4 SLC5A5 SLC6A1 SLC6A19 SLC6A8 SLC6A9 SLC7A11 SLC8A3 SLCO2B1 SLFN12L SLFN14 SLFN5 SLITRK6 SMAD7 SMARCA1 SMIM3 SMO SMOC1 SNAI2 SNCA SNED1 SNX9 SOFU1 SORBS1 SOX18 SOX6 SPACA6 SPARC SPARCL1 SPATA31C1 SPATA9 SPEG SPINT2 SPOCK1 SPOCK2 SPON1 SPP1 SPRED1 SPRY1 SPTA1 SPTB SPTBN2 SPTBN4 SPTLC3 SRGN SRPX SRPX2 SSTR2 ST6GAL2 ST6GALNAC1 ST8SIA1 STAB1 STAC STAC3 STAP2 STARD10 STAT4 STEAP4 STON1 STON2 STOX2 STUM STXBP1 STXBP6 STYK1 SULF1 SUSD3 SVEP1 SYBU SYCP2L SYDE1 SYDE2 SYNE1 SYNE2 SYNJ2 SYNM SYT1 SYT17 SYTL4 TAC3 TAFA2 TAFA5 TAL1 TANC1 TAS2R3 TAS2R30 TASL TBC1D4 TBC1D8B TBX21 TC2N TCEAL9 TCF7 TCL1A TDRD6 TDRD9 TDRKH TEAD1 TECTA TEK TENM1 TENM2 TENM4 TENT5C TESPA1 TEX9 TF TFF3 TFR2 TFRC TGFB1I1 TGFBR3 TGM2 THEM5 THEMIS THRB THY1 TIAM1 TIFAB TIGIT TIMP3 TINAGL1 TJP1 TJP3 TLCD4 TLCD5 TLE2 TLR2 TLR8 TM4SF1 TMCC2 TMEFF1 TMEM108 TMEM121 TMEM132C TMEM150C TMEM163 TMEM200A TMEM204 TMEM25 TMEM273 TMEM40 TMEM63C TMEM92 TMEM98 TMIGD2 TMPRSS3 TMSB15B TMT1B TNC TNFRSF18 TNFRSF19 TNFRSF25 TNFRSF4 TNIK TNS1 TNXB TOM1L1 TOX TP53INP2 TPBG TPD52 TPD52L1 TPM1 TPPP3 TPSAB1 TPSB2 TREML1 TRIB2 TRIM10 TRIM15 TRIM29 TRIM47 TRIM58 TRMT9B TRO TRPC1 TRPC6 TRPM6 TSKS TSKU TSPAN13 TSPAN18 TSPAN2 TSPAN5 TSPAN6 TSPAN7 TSPAN9 TSPO2 TTC16 TTC22 TTC23 TTC23L TTC39B TTC9 TTLL10 TTLL2 TTLL7 TUBAL3 TUBB1 TUBB2A TWIST1 TXK TYMP TYROBP UBASH3A UBE2QL1 UBXN10 UGT3A2 UNC13B UPK3A USP18 VANGL1 VANGL2 VCAM1 VEGFC VEPH1 VGLL3 VLDLR VPREB1 VSTM1 VSTM4 VWA1 VWA2 VWCE VWDE VWF WASF3 WDR49 WDR86 WFS1 WLS WNT10A WNT11 WWC2 WWTR1 XCL2 XIRP2 XK XKR3 XKR6 XKRX YAP1 YBX2 YPEL4 ZAP70 ZBTB20 ZBTB46 ZBTB8A ZC2HC1A ZC3H12C ZDBF2 ZDHHC15 ZEB1 ZFHX4 ZFP36L1 ZFP37 ZFPM1 ZFPM2 ZNF112 ZNF135 ZNF154 ZNF208 ZNF221 ZNF229 ZNF257 ZNF287 ZNF334 ZNF347 ZNF354C ZNF385D ZNF391 ZNF415 ZNF418 ZNF423 ZNF462 ZNF471 ZNF483 ZNF486 ZNF492 ZNF503 ZNF528 ZNF540 ZNF595 ZNF608 ZNF626 ZNF648 ZNF676 ZNF677 ZNF681 ZNF711 ZNF721 ZNF727 ZNF732 ZNF793 ZNF80 ZNF827 ZNF829 ZNF831 ZNF835 ZNF853 ZNF883 ZNF98 ZSCAN23 ZSCAN4 ZSWIM5

Column: mmc13.xlsx-LGG-id
Caption: Table S12. Changes of mRNA in the high CPI group across TCGA 33 cancer types, related to Figure 5
Genes (63): BMP8B C1QL3 CA12 CACNA1B CDKL5 CDKN2A CDKN2B CETP CHD5 CHRM3 CNTN3 COL11A1 COL27A1 CREG2 DAO DAW1 DDR2 DOCK5 EDIL3 EGR2 EGR3 EPHA7 ERICH3 ETV4 FMN1 FOXP2 GABRE GRIN2A HAPLN1 HAS2 HRH2 HTR4 IL12RB2 IL1B IRX1 IRX2 KCNA3 KCND3 KCNV1 MAPK15 MB MLIP MYSM1 NFATC2 NOS1 OLFM4 OR4N2 OSR1 PGM2L1 PRKCG PROX1 RAB27B RAB3B RYR2 SCN7A SEMA3C SLC44A5 SLIT2 SLN TERT WIF1 WNT2 ZNF560
